Paper: PMC8860907
Source: Rummagene, which extracts columns of genes from supplementary tables. Genes are given as human symbols even where the study used another organism, and not in the table's order.

Column: DataSheet_1.doc-3-Name_of_chemokine
Caption: studies were translated to English. The complete well-designed search strategy is listed in the **Appendix 1**  Click here for additional data file
Genes (42): CXCL12, CXCL1, CXCL14, CCL5, XCL2, CXCL8, CXCL16, XCL1, CCL14, CXCL2, CXCL11, CCL23, CCL15, CCL25, CCL22, CCL1, CCL8, CCL4, CCL24, CCL20, CCL21, CCL17, CCL11, CCL3, CXCL5, CXCL10, CXCL13, CCL27, CCL19, CCL13, CXCL9, CXCL6, CCL2, CCL7, PPBP, CX3CL1, CCL28, CCL18, PF4, CCL26, CXCL3, CCL16

Column: DataSheet_1.doc-4-Receptors_of_Chemokine
Caption: studies were translated to English. The complete well-designed search strategy is listed in the **Appendix 1**  Click here for additional data file
Genes (11): CXCR1, CCR3, CCR1, CCR7, CX3CR1, CXCR5, CCR5, CXCR6, CCR6, CXCR4, CXCR2
